Paper: PMC5802040
Gene lists read by software from the paper's tables and supplementary files (Rummagene). Names were converted to human gene symbols, whatever the organism studied; row order is not kept.

Column: or-39-03-0993.nxml--Gene_name
Caption: levels (|log2 ratio| ≥1 and P-value <0.05) between the two treatments (Tables I and **II**)  Microarray analysis of downregulated genes in Eca-109 cells (6 Gy of X-ray irradiation plus RG108 vs. 6 Gy of X-ray irradiation alone)FOXB1RDH5C19orf71RHAGCNTD2MAFBGATSL3INO80B-WBP1YPEL1POC1B-GALNT4LOC100507472LOC389199AMDHD1SOX7CHRDDFNB59ICOSLGCRB2CYP26B1EIF3CL
Genes (17): AMDHD1, CASTOR1, CCNP, CHRD, CRB2, CYP26B1, EIF3CL, FOXB1, ICOSLG, MAFB, PJVK, POC1B-GALNT4, RDH5, RHAG, SOX7, TEKTIP1, YPEL1
